Paper: PMC9328862
Gene lists read by software from the paper's tables and supplementary files (Rummagene). Names were converted to human gene symbols, whatever the organism studied; row order is not kept.

Column: jfda-25-04-919.nxml--Genes
Caption: recommended by the manufacturer (Invitrogen). The sequences of the designed primers are shown in **Table 3**  The primer sequencesABCA1AOX1β-actinCYP7A1FABP4FASHMGCRSREBP1c
Genes (6): FABP4, ABCA1, HMGCR, FAS, CYP7A1, AOX1
